Paper: PMC9408913
Gene lists read by software from the paper's tables and supplementary files (Rummagene). Names were converted to human gene symbols, whatever the organism studied; row order is not kept.

Column: ijms-23-09091.nxml--Target
Caption: miR-7 in the development of different types of cancer was documented, as shown in **Table 1**  miR-7 targets and functions of target genes in cancer. Taken and modified from “microRNA-7: A tumor suppressor miRNA with therapeutic potential” [48]EGFRRAF1PAK1IRS-1IRS-2ACK1PI3KCDmTORP70S6KBCL-2XIAPYY1CCNE1PA28γ gammaFAKKLF4IGF1RMRP1ERF
Genes (12): EGFR KLF4 IRS2 CCNE1 PAK1 RAF1 TNK2 ERF YY1 XIAP IGF1R PTK2
